Paper: PMC8280103
Gene lists read by software from the paper's tables and supplementary files (Rummagene). Names were converted to human gene symbols, whatever the organism studied; row order is not kept.

Column: 41598_2021_Article_93946.nxml--Anticodon
Caption: complete mitogenome of E. ensirostris was found to be a typical circular molecule of **1**  Organization of the Exhippolysmata ensirostris mitochondrial genome−ACACCATCACTAGTAATCCAAATGTGATGCTACTTAAAAGACGGAGCACGAAACAGAGAATTCCAC
Genes (12): AGA, ATM, CGA, FBN2, GAA, GCA, GLS, ITGA2B, PCYT1A, TBX1, TGM2, TSHZ1
